Paper: PMC12332819
Source: Rummagene, which extracts columns of genes from supplementary tables. Genes are given as human symbols even where the study used another organism, and not in the table's order.

Column: SMLL-21-2503607-s001.pdf-2-Unnamed_8
Genes (15): RPS26, RPS23, RPS21, RPS20, PSMD1, RPS25, RPS18, HTR1E, RPS17, RPS13, RPS29, RPS16, RPS24, FAU, RPS19
